Paper: PMC9579179
Gene lists read by software from the paper's tables and supplementary files (Rummagene). Names were converted to human gene symbols, whatever the organism studied; row order is not kept.

Column: 41467_2022_33907_MOESM5_ESM.xlsx-Sheet1-Supplementary_Data_2_Predicted_drug_interactions_on_the_significantly_differentially_expressed_genes_between_TC_and_HC
Caption: for example by intersecting the results presented here with sophisticated drug-target networks45 (Supplementary Data **2**)  Supplementary Data 2
Genes (161): AAK1, ACSL1, ACTR3, ADAM17, ADH5, AMD1, ANXA1, ANXA2, ARPC1B, ARPC5, ASPH, ATP5F1A, B2M, B4GALT1, CA1, CASP1, CCR1, CD2, CD247, CD3E, CDC25B, CDK11A, CDK5R1, CFL1, CLK1, COMT, COX4I1, COX7C, CSK, CTNNB1, CXCL8, CXCR4, CYCS, CYRIB, DCK, DDX6, DECR1, DUT, FCER1G, FCGR1A, FGR, FNTA, FOS, FPR1, FTH1, FTL, GLRX, GLS, GLUL, GNG2, GNLY, GSTK1, GSTO1, GSTP1, HBA1, HBB, HLA-A, HLA-B, HLA-DQA2, HSD17B11, HSPA1A, HSPA8, IDI1, IL2RG, IL6R, INSR, IRAK3, ITGAL, ITGB1, ITGB2, JUN, LCK, LDHB, LTA4H, LY96, MAF, MAP3K8, MAPK1, MGST3, MYL12A, NARS1, NCOR1, NCOR2, NDUFA11, NDUFA12, NDUFA13, NDUFA5, NDUFA7, NDUFB3, NDUFB8, NDUFB9, NDUFS2, NDUFS5, NDUFS7, NDUFS8, NDUFV2, NME2, NR3C1, OAZ1, PARK7, PCSK7, PDHB, PIK3R1, PIM1, PIM2, PIN1, PNP, PPIA, PPP1CA, PPP2R2A, PPP2R5C, PRKCB, PSMA5, PSMA7, PSMB1, PSMB3, PSMB4, PSMB7, PSMB8, PTGER4, PTK2B, PTPN6, RELA, RHOA, RHOB, ROCK1, RORA, RPL13A, RPL23A, RPLP2, S100A11, S100A12, S100B, S1PR4, SAT1, SDHB, SDHD, SGK1, SNU13, SPTLC2, STK10, STK17A, STK17B, STK38, STK4, TLR2, TOP1, TPI1, TPR, TRAPPC1, TRAPPC4, TSPO, TUBA1A, TUBA4A, TUBB, TXN, TYMP, UPP1, UQCRC2, VDAC1, ZAP70
